Paper: PMC9677917
Gene lists read by software from the paper's tables and supplementary files (Rummagene). Names were converted to human gene symbols, whatever the organism studied; row order is not kept.

Column: 40478_2022_1472_MOESM15_ESM.xlsx-top_pseudotime_degs-Supplementary_Table_4_Top_100_Differentially_Expressed_Genes_Across_Pseudotime_Trajectories
Caption: autocorrelation analysis revealed 4853 pseudotime differentially expressed genes (PDEGs) over the trajectories (Additional file **15**)  Additional file15: Table S4. Top 100 Differentially Expressed Genes Across Pseudotime Trajectories
Genes (89): ACOXL ADGRB3 AKAP6 ANK3 ANKS1B ANO4 APBB2 C10orf90 CADM2 CADPS2 CD163 CDC42BPA CFAP54 CLMN CREB3L2 CREB5 CSMD1 CTNNA2 CTNNA3 CTNND2 DAAM2 DAPK1 DCC DNAJC6 DPP6 DPYD DSCAML1 EDIL3 ERBB4 ERN1 FBXL7 FCRL5 FRMD5 FTH1 FTL GNAO1 GRID1 HHIP IL1RAPL1 IQGAP2 KCNIP4 KLHL32 LHFPL3 LRP1B LSAMP MAGI2 MAP7 MEI1 MRC1 MS4A4E MYO1D NCAM1 NCAM2 NFASC NKAIN2 NLGN1 NRXN1 NRXN3 NTM OPCML PCDH9 PDE1C PDK4 PEX5L PHACTR3 PLEKHH1 POU2AF1 PPP2R2B PTPRD PTPRK RNF220 SCD5 SEL1L3 SH3BP5 SH3GL3 SHROOM4 SIPA1L1 SLC24A2 SPOCK1 SPOCK3 ST18 STARD13 TENT5C THRB TMTC2 TNR TRIM2 TTLL7 ZNF536

Column: 40478_2022_1472_MOESM13_ESM.xlsx-DEseq_manual_microglia_REvsFCD1-Supplementary_Table_2_Differentially_Expressed_Genes_in_Microglia_RE_vs_FCD
Caption: Table 1. Compared to FCD tissue, our analysis revealed a total of 174 DEGs (**13**)  Additional file 13: Table S2. Differentially Expressed Genes in Microglia, RE vs FCD
Genes (120): ABCA1 AIM2 APOE APOL3 APOL6 ARID5B ARL17A ARL17B AXL B2M BCL6 BTN3A1 BTN3A2 BTN3A3 CARMIL1 CASS4 CCL5 CD14 CD38 CD74 CD80 CIITA CIMAP1B CLEC4E DAB1 DPP6 EPSTI1 FCAR FMNL2 FPR3 FYN GBP1 GBP2 GBP4 GBP5 GCH1 GCNT1 GPR155 GPR65 GRAMD2B HESX1 HLA-A HLA-B HLA-C HLA-DMA HLA-DOA HLA-DPA1 HLA-DPB1 HLA-DQA1 HLA-DQB1 HLA-DRA HLA-DRB1 HLA-E HLA-F IDO1 IFI27 IFI44L IFI6 IFIT1 IFIT2 IFIT3 IL12RB1 IL15 IL21R ISG15 ISG20 JUNB LGALS3BP LHFPL3 LIMK2 LRRC4C LUZP2 MAFB MB21D2 MCOLN2 MR1 MX1 MX2 MYO1E NAMPT NLRC5 OASL PARP10 PARP9 PCDH15 PLAC8 PML PSMB9 RCSD1 RPL39 RUFY4 SAMD4A SAMD9L SCIMP SCO2 SCPEP1 SERPING1 SHISA6 SIGLEC1 SKAP1 SLFN12L SOX6 ST6GALNAC2 STAT1 STAT2 STAT4 TAP1 TAP2 TBC1D8 TGFBI TMEM229B TNFRSF10B TNFSF8 TNR TPRG1 TYMP VMP1 WARS1 XAF1 ZBP1

Column: 40478_2022_1472_MOESM13_ESM.xlsx-DEseq_manual_microglia_REvsFCD1-Unnamed_3
Caption: Table 1. Compared to FCD tissue, our analysis revealed a total of 174 DEGs (**13**)  Additional file 13: Table S2. Differentially Expressed Genes in Microglia, RE vs FCD
Genes (25): BANK1 C12orf75 CALCR CPNE5 DDX5 DNAJC10 EIF4A3 FGL1 FNBP1L GSTM2 LMO1 LRTM3 PAQR5 PGCKA1 PLCG2 PLP1 PTPN13 PTPN14 RD3 SH2D4A TDRD10 TRIM36 TRPM3 VWC2 WLS

Column: 40478_2022_1472_MOESM12_ESM.xlsx-DEseq_manual_microglia_REvCTRL-Supplementary_Table_1_Differentially_Expressed_Genes_in_Microglia_RE_vs_CTRL
Caption: Additional file 12: Table S1. Differentially Expressed Genes in Microglia, RE vs CTRL
Genes (214): ACSL1 ADCY3 ADGRL3 AGAP1 AK5 ALOX15B ANKS1B ARHGEF3 ARRDC3 ATF3 ATRNL1 AVPI1 AXL BCAS1 C5AR2 CADM2 CADPS2 CASS4 CCL5 CCND3 CD55 CD80 CD83 CEBPD CEP68 CHKA CLDN11 CLEC4E CLN8 CNTNAP5 COL9A2 CREB5 CRYBG1 CSF2RA CSMD1 CSMD3 DAB1 DAGLB DCC DENND1B DLGAP1 DNAJC6 DOCK5 DOCK6 DPP6 DSCAML1 DUSP1 DYSF ECHDC3 EDIL3 EGR1 EGR2 EGR3 ELL2 FGF12 FGF14 FGR FOS FOSB FRY FYN GALNT13 GBP2 GCNT1 GRAMD2B GRID1 HAGH HHIP HIPK2 HLA-DQA1 HLA-DRB1 HS6ST3 ID2 IDO1 IER2 IFNLR1 IL15 IL1RAPL1 IL32 IQCJ-SCHIP1 IQCN IQSEC1 ISG20 ITSN1 JDP2 JUN JUNB KCND2 KCNIP4 KIAA0513 KIF21B KLF2 KLF7 KLHL6 LHFPL3 LONRF1 LRRC4C LRRC7 LRRTM3 LRRTM4 LUZP2 MAFB MAP3K8 MB21D2 MCOLN2 MCTP1 MDGA2 MEGF11 MEGF9 MMP16 MOG MPRIP MTCL1 MYO1D MYO1E NAMPT NCAM2 NFAM1 NFKBID NHSL1 NKAIN2 NLGN1 NOVA1 NR1D2 NR4A2 NXPH1 OGFRL1 OPALIN OPCML ORAI2 PALM2AKAP2 PAPOLG PCDH15 PCDH9 PDE3B PDE4B PDGFC PER1 PER3 PEX5L PIK3IP1 POU5F1 PPFIA2 PPP1R16B PPP2R2B PRKCE PRKCH PSTPIP2 PTCRA PTGS2 PTK2B PTPRT RAB31 RAB7B RAPGEF5 RCSD1 RGS13 RILPL2 RIN2 RNF122 ROBO1 RUFY4 RUNX3 SCML1 SEL1L3 SEMA5A SETBP1 SGCZ SGK1 SH3BP5 SHISA6 SHISA9 SHMT1 SIAH2 SIDT2 SIGLEC14 SIRT5 SKAP1 SLA SLC16A10 SLC16A6 SLC19A2 SLC22A23 SLC24A2 SLC31A2 SLC35F1 SLC44A2 SLFN12L SNTG1 SPDYE16 SPOCK1 SPOCK3 SPRY1 SRGAP2B SRGN ST18 ST6GALNAC2 STAT4 STX11 SYAP1 TAMALIN TBC1D15 TENM4 TEX30 TMEM140 TMEM163 TNFAIP2 TNR TPRG1 TSC22D3 TTLL7 TTYH3 USP4 ZNG1E

Column: 40478_2022_1472_MOESM12_ESM.xlsx-DEseq_manual_microglia_REvCTRL-Unnamed_3
Caption: Additional file 12: Table S1. Differentially Expressed Genes in Microglia, RE vs CTRL
Genes (41): AUTS2 BLNK C12orf75 CBFA2T3 CLSPN DAAM1 ECT2 ERC2 EZH2 FNBP1L GLCE H1-4 H2AC6 H2BC5 HAMP HNRNPDL HPGDS ITGAM ITGB3 LEPR LPAR6 MAF MCF2 NR6A1 PANK1 PAQR5 PCBP3 PDIA5 PGCKA1 PTPN14 RASSF8 RUBCNL SESN3 SHE TDRD10 TLR10 TMEM273 TRIM36 UCP2 UQCRB WLS

Column: 40478_2022_1472_MOESM14_ESM.xlsx-Sheet1-Unnamed_1
Caption: top differentially expressed genes for each subcluster (Additional file 3: Fig. 3b; Additional file **14**)  Additional file 14: Table S3. Top Highly Differentially Expressed Genes in Microglia Subpopulations
Genes (81): ARHGAP18 ARID5B ATG7 ATP1B3 CAMK2D CD163 CD83 CPM CXCL10 DAPK1 DPYD EEF1A1 ELL2 ETV6 F13A1 FMNL2 FNIP2 FOS FRMD3 FTH1 FTL GCH1 GLDN GRID2 HSP90AA1 IDO1 IQGAP2 LCP2 LIMK2 MAN1A1 MITF MRC1 MT-CO2 MT-ND3 MYO1E NAMPT NFKB1 NHSL1 NR4A3 OLR1 PADI2 PARP14 PDE3B PDK4 PEAK1 PID1 PLEK PPARG PSTPIP2 RELB RGL1 RIN2 RNF144B RPL11 RPL13 RPL13A RPL28 RPL32 RPLP1 RPLP2 RPS15 RPS24 RPS27 RPS6 RPS8 RTTN SERPINB9 SH3BP5 SIPA1L1 SPP1 SRGN STARD13 TFRC TMSB4X TPT1 TRAF3 UBASH3B VOPP1 WARS1 ZBTB16 ZNF331

Column: 40478_2022_1472_MOESM14_ESM.xlsx-Sheet1-Unnamed_5
Genes (73): AFF3 ALPK3 ANK3 ANKS1B ATP1B3 CADM2 CADPS2 CASS4 CEP128 CREB3L2 CSMD1 CTNNA3 DCC DLG2 DPP6 EDIL3 ELL2 ERBB4 ERN1 FAM110B FBXW7 FGF12 FNDC3B FOXP1 FRMD5 GRID2 IL1RAPL1 ITSN1 KAZN KCNIP4 LHFPL3 LRP1B LRRC4C LRRTM4 LSAMP MAGI2 MAP3K8 MBP MT-CO1 MYO1D NCAM2 NEDD9 NHSL1 NKAIN2 NKD1 NLGN1 NR4A3 NRXN1 NTM OPCML PADI2 PCDH15 PCDH9 PDE3B PPP2R2B RAPGEF1 RBFOX1 RBMS3 RILPL2 RNF220 SEL1L3 SLC24A2 SLC44A1 SMYD3 SRGN ST18 ST3GAL1 TMTC2 TNIK TNR TTLL7 UBASH3B ZNF331
